Paper: PMC9845366
Gene lists read by software from the paper's tables and supplementary files (Rummagene). Names were converted to human gene symbols, whatever the organism studied; row order is not kept.

Column: 41598_2022_26976_MOESM26_ESM.xlsx-positively_correlated_radiation-Supplementary_Table_S25_Differentially_expressed_genes_correlated_with_activity_scores_in_the_Radiation_vs_control_group
Caption: radiation DEGs revealed 437 normally distributed genes and 36 non-normally distributed genes (Supplementary Table **S24**)  Supplementary Information 26
Genes (12): PLBD2 SOCS2 PLPP5 IDUA GOLM2 NT5DC1 GARS1 DLG1 DOP1B SLC35E1 SPATA20 POFUT4

Column: 41598_2022_26976_MOESM26_ESM.xlsx-negatively_correlated_radiation-Supplementary_Table_S25_Differentially_expressed_genes_correlated_with_activity_scores_in_the_Radiation_vs_control_group
Caption: radiation DEGs revealed 437 normally distributed genes and 36 non-normally distributed genes (Supplementary Table **S24**)  Supplementary Information 26
Genes (56): KNTC1 MYO15B PIWIL2 PDE7A SPI1 ABRACL DBF4 CA8 GNPDA1 PRDM1 ZNF296 GAL3ST3 FABP2 TROAP NEUROD1 COTL1 EGR3 GAS2L1 NET1 FAM110A SH2D3A NFATC2 FES ATOSB KLB SLCO4A1 PTPN6 SLC2A12 STRBP BARD1 UGDH SHROOM3 SRI DYTN HELLS CHMP4C TPST2 ITGB4 RGL1 ABCC4 MALT1 AOC1 LTA4H GALNT7 LAMB4 RET ETHE1 CPO SCGN SUGCT MAP4K1 NIPAL3 PIK3C2G SACK1B BPNT1 REL

Column: 41598_2022_26976_MOESM2_ESM.xlsx-Primers-Supplementary_Table_S2_Sequences_of_primers_for_selected_genes
Caption: a total volume of 20 µl. The reaction protocol is described in Supplementary Table **S1**  Supplementary Information 2
Genes (5): GPT2 CDK19 MTA1 ODC1 AMD1

Column: 41598_2022_26976_MOESM27_ESM.xlsx-negatively_correlated-Supplementary_Table_S26_Differentially_expressed_genes_correlated_with_activity_scores_in_the_Torpor_radiation_vs_control_grou
Caption: were negatively correlated. Gene expression values were reappended to the correlated genes (Supplementary Table **S25**)  Supplementary Information 27
Genes (8): LONP2 CRAMP1 GATM INPP1 VWA5B2 CORO1B IARS1 TNFSF13B

Column: 41598_2022_26976_MOESM19_ESM.xlsx-Uniquely_upregualted_genes_in_T-Human_gene_name; 41598_2022_26976_MOESM20_ESM.xlsx-Uniquely_upregualted_genes_in_T-Human_gene_name
Caption: A comparison of liver genes with those of the GIT (Supplementary Table **S17**)  Supplementary Information 19
Genes (215): SPDEF SPTSSA TMEM50A RPGRIP1 IQGAP3 RNF175 FASTKD2 PGP NOP16 PHYH SLC41A1 HEATR5B KNSTRN CCNB3 INPP1 PER2 ZNF367 DEPDC4 TTC19 EXOC1 AXL VPS54 NUF2 EPX SPAG7 DDX39B MTA1 AIPL1 ECEL1 ESRRA THRSP DUSP4 ADAMTS1 UBR2 IGF1 CLTC UBE2C CALCRL PDE3A THEM4 SMC2 GTF3C2 GFPT1 PTMA ANKS1B UNC80 PRKAA2 CDKN3 PARPBP ITPA GGT7 TMEM229B PIP5KL1 RTTN TBC1D19 B3GNT7 PLEK2 CKAP2L PCNX1 TXNDC5 TIMM17A AP3D1 CDK8 NUP37 MYO3B SLC35B4 GAL CFAP61 UBAC1 MCRIP2 CEP192 SLC12A8 DIAPH3 MRPS2 PRIMPOL POLQ GATM WNK4 PTGIR MAPK13 DGLUCY DNM1L MAT2B ABHD11 CBR1 CEP44 EIF4EBP1 PISD RCAN2 SLC16A10 PIGP CACNB2 BUB1 KLF9 B3GALT4 TOP2A MKI67 TSLIG3C POLR3K NT5DC3 KPNA2 CENPI CHCHD5 TRPM6 TRMT1L TFAP2B KIF26B EXOC6 SIRAL1 ABCF3 TECTA CCNL1 INCENP HECTD3 ORC4 ASPH TTC13 PBK SLCO1C1 MYBL1 HOXD10 EEPD1 TRIB1 CYP27B1 MED15 CENPE SGO1 FBLIM1 PIGT CACNA1C CRY2 PTPN9 PEX1 SSB CKAP2 TOX3 ARF6 E2F8 CCAR1 GCH1 CCDC28B ABCC5 LMTK3 BLVRA RCOR1 TMLHE SELENOI CPAMD8 INO80 BRIP1 NCAPG ARHGEF39 ATP6V0B CPEB3 CYB561 CSTPP1 SLC4A11 LYRM1 PRMT1 PLEKHA8 SFSWAP RAD51AP1 RIC1 EYA2 COPS5 KIFC1 PLCB4 CDK1 FASN PRPF38A GIP TMEM62 SATB2 LYST HSPD1 ORC2 P3H4 PLEKHA7 SECISBP2L USP19 SH3BP5 SLC15A2 CYP7A1 RBM8A NAF1 TRIP13 TAS1R3 TMEM71 ETNK2 CYP2R1 SYNJ1 FAM184B TBC1D32 SACK1D CENPF IAH1 SLC38A5 AMD1 MPV17L2 DGCR8 ADGRL3 B3GNT8 LANCL1 CCNE2 POP1 SPC24 RACGAP1 DNAH1 ARSB MINDY3 XPO6 NCAPD3 CENPO SCARA5 PHF21B

Column: 41598_2022_26976_MOESM19_ESM.xlsx-uniquely_downregulated_genes-Unnamed_2; 41598_2022_26976_MOESM20_ESM.xlsx-uniquely_downregulated_genes-Unnamed_2
Caption: A comparison of liver genes with those of the GIT (Supplementary Table **S17**)  Supplementary Information 19
Genes (113): AFMID TMEM242 RPGRIP1L ELOVL2 FBXO48 TUBGCP4 CCT4 MSMO1 GLO1 ATG4C NANOS3 DNPEP CRADD NPRL2 CDCA4 POFUT1 DNAJC27 LRIG3 TIE1 DNPH1 FRMPD4 GNPNAT1 FARSB ROMO1 FHIP2B PPP1R10 SLC25A26 UBXN8 ARL13A MRPS14 TNPO3 IKBIP ERCC3 GAPDH RND2 MLH1 ZNF706 EIF2B2 PCMT1 DCAKD AUP1 CEP15 SOCS2 CFL2 STK11IP NSA2 PAM16 COPS2 ANKIB1 D2HGDH HFM1 PTPN21 WRAP73 NMRK2 TERF2 DERA HSD17B10 NUPR1 CAAP1 CIDEB HLTF EEF2 CCDC167 EEF1B2 PANK2 CCNG1 SLC41A3 LRRC14B CEP290 SLC5A8 RAB12 RFX5 TXNL4B TCTN1 U2SURP SLC61A1 ZCCHC24 PIERCE1 SUMF2 SIGMAR1 CARNMT1 PDCD5 PHF2 TTI1 TASOR2 ITGB5 TENT4B TBC1D31 BSG MYG1 SPATA7 KLHL25 MRPL34 C19orf44 MALSU1 PAXBP1 BBIP1 NKX6-3 NDUFS8 MAD2L2 PHF20L1 PTP4A3 SLC25A5 VTI1B POLG2 RNF121 RPRD1A PPIC PDK1 MGA RAB20 PIN1 ABTB1

Column: 41598_2022_26976_MOESM36_ESM.xlsx-Both_upregulated_x000a-Unnamed_10
Caption: 0.4, Supplementary Table S33. A cross-comparison was used to find shared genes (Supplementary Table **S34**)  Supplementary Information 36
Genes (7): TERT BHLHE41 ETHE1 NEU1 HPS1 GNPDA1 FGFR3

Column: 41598_2022_26976_MOESM25_ESM.xlsx-Normally_distributed_TorpRad-Supplementary_Table_S24_Normality_of_differentially_expressed_genes_in_the_torpor_radiation_vs_control_group
Caption: group revealed 650 normally distributed genes and 38 not normally distributed genes (Supplementary Table **S23**)  Supplementary Information 25
Genes (437): SLC30A2 SLC26A1 SLC60A2 KIAA2013 HSPD1 KIF17 THEM4 PRMT1 DNAJA2 PARP12 RNF175 SMC2 PLD3 CENPF CARF COPS5 TTC19 PLBD2 PRIMPOL IAH1 CDK1 VPS54 EXOC1 OAZ1 GTF3C2 FBLIM1 NEDD4L KNTC1 SEC23A SUGP1 PTEN ENKD1 BUB1 YIF1A B9D1 EPRS1 PLEKHA8 TTK NDC80 CENPO LANCL2 EXOC6 EIF4EBP1 CENPE TECTA CCNI SPC24 FASTKD2 PARVB DRAP1 PTPN20 CPEB3 IGF1 SCARA5 M6PR PCNA LENG1 ADCYAP1 EIF4A2 LEAP2 CCNE2 GCH1 PLEK2 ATXN7 CCT6B CCN6 CRAMP1 SLC41A1 KNL1 INO80 LONP2 VDAC1 CDKN1A DUSP4 DHX29 E2F8 RAD51B CYP27B1 UQCC4 KIAA1143 MAP3K20 CENPN KIF20A NR1D1 TMEM50A IL12RB2 NCAPG2 ZNF367 UPP1 RBM8A PARP11 PRPF38A HINT2 FOXK1 CCNB3 CTNNA1 SMIM24 H1-10 ASB1 RET TNFSF13B FAM149B1 TMEM14A ARF6 SLC4A11 CRY2 ACOT12 IQGAP3 SSB ZC3H6 SLC18B1 CMBL EIF4A3 GCLM UBAC1 CDC42EP2 ARHGAP25 CEP44 PSAP PISD ATG14 PIK3C2A CHRNA1 PIGP KIF23 POMT2 PIK3C3 AURKB COQ6 FRYL NPEPPS RABGAP1 MTX3 AP3D1 ARHGEF39 TIMM17A CTDSP2 SND1 UBALD2 CILP SMC4 SH3BP5 KNSTRN CCDC102B ENO3 KPNA2 THRSP PGD UNC80 POC1A NCKIPSD INKA2 CORO1B TRIP13 ORC4 INPP1 BRI3BP SEPTIN10 GTF2B PCBP4 LMTK3 DTHD1 CENPH PARPBP AAMP CYBRD1 SLC35E1 STAR GLT8D2 MVD SPATA20 PLCB4 NT5DC3 ITPA CENPA SURF1 DEPTOR PGLS HLCS IKBKE PDCD4 CCNT2 LYPLAL1 TMEM135 PCTP LSM6 SELENOI GALK1 CCAR2 MVK AGO3 SPAG7 TK1 BABAM2 LANCL1 SMARCA1 UCP2 DHRS7 ARL6IP6 DGCR8 TPX2 PIGS TACC3 JADE2 TMLHE VPS13C L3MBTL3 UBE2B TOP2A TPGS1 G6PC3 SLC66A2 ERBB2 WDPCP CBR1 DNM1L NOSTRIN CKAP2 ERCC6L PBK GATM TRAPPC5 CFAP92 ACACB TFAP2B EDF1 LSR GAP43 ABCC5 IARS1 MTA1 UFC1 SLCO1C1 CENPK GFPT1 KLHDC3 TAB1 AK9 MTHFD1L RSAD2 VWA5B2 ITGB4 TROAP LONRF1 IMMT MPV17L2 KIF25 PWWP2B SPON2 BARD1 CHCHD5 CMPK2 CALCRL PPOX MRPS2 SARM1 CUTC RCOR3 SPDL1 RASGEF1B SCAF11 TMEM131L FBXO8 CD302 NCAPD3 NBAS TBC1D9B GHDC CSTPP1 TBX6 CYP26B1 NCOA3 DARS1 ANKRD6 DLGAP5 TOMM22 MRPS18B OARD1 ASPH ABCC4 RPGRIP1 PLPP5 EXOSC1 FBXO7 FBXO43 CDCA8 CCNP RAD51AP1 AIMP2 PRXL2C SPINK4 PAICS TTC14 MKI67 ABCF3 AGBL5 CYB561 SIPA1L3 ZNF821 PGP ZNF532 FKBP5 FASN AIFM2 CYP51A1 CYP2R1 CDK19 ECT2 PER3 DCTD CIROP GPT2 TXNDC5 KIFC1 MIEF2 HIKESHI FAM184B TYMS PTN INCENP TECTB DDX39B UBE2C TRAPPC4 MCRIP2 CENPI VDAC2 GRAMD1A SRSF11 NOP16 TGIF1 SMG6 MAIP1 COX7A2L PHF21B SIDT2 PIK3C2G NEMF DOP1B ODC1 MIF POLQ LYRM1 POLR3K DBT LIN52 SOS1 PREX2 MAD2L1 SREK1 CCDC28B AP1B1 DEPDC4 MAF1 UBOX5 AKR7L PLGRKT IGSF8 SETD7 PDP1 GIP DLG1 KARS1 PHYKPL FZD6 B3GALT4 EXD1 ZNF618 MYBL2 TRIB1 RAD23B PDIA3 BLVRA SPTSSA DDR1 PER2 TBC1D19 FAM120A TRMT1L AARS1 NR2C2 NAF1 VARS2 CREB1 HSP90B1 RACGAP1 NARS1 RIPK4 KIF11 CALU NCAPD2 ABCA3 GOLT1A FAXDC2 NUB1 GOLM2 DGLUCY PSMC3IP CFAP61 NUP37 RCOR1 EEPD1 CKAP2L GTSE1 MYBPC1 ABHD11 ELOC KAZALD1 CRBN CAV2 SGO1 ERO1A MAP3K6 CEP192 TICAM2 CTNNBIP1 RNF213 TG LIN37 SHPRH CHTF8 SEMA3D POLR1D CKS1B MINDY3 UBE2T DIAPH3 EML1 NUF2 MRPL24 GARS1 DLST CDK8 AMD1 TCEA3 CNPY1 B3GNT8

Column: 41598_2022_26976_MOESM25_ESM.xlsx-Not_normally_dist_TorpRad-Supplementary_Table_S24_Normality_of_differentially_expressed_genes_in_the_torpor_radiation_vs_control_group
Caption: group revealed 650 normally distributed genes and 38 not normally distributed genes (Supplementary Table **S23**)  Supplementary Information 25
Genes (35): PTGIR PCK1 CDKN1C RCAN2 CREBRF SYNPO2 TTC9C AK1 GINS2 WHAMM GRPEL2 ORC2 MLLT11 CCAR1 SLC35B4 PCSK2 RXFP1 MYL10 FBXO33 MAMDC4 RPS6KA1 DMWD SFXN2 RYK IDH2 CDKN3 SMAD7 STAMBPL1 EHBP1L1 USP42 SLC12A3 IGFBP3 ZMAT1 ENDOU PTPN9

Column: 41598_2022_26976_MOESM28_ESM.xlsx-ORA_Radiation_Pos_Cor_Downreg-Unnamed_10
Caption: correlated. Gene expression values were reappended to the correlated genes (Supplementary Table S25 & **S26**)  Supplementary Information 28
Genes (5): GARS1 IDUA DLG1 SOCS2 POFUT4

Column: 41598_2022_26976_MOESM15_ESM.xlsx-Torpor_Radiation_vs_radiation-Unnamed_1
Caption: transcriptomic responses with the control group (18.5-mel-rad vs 28.5-Ctrl) (q ≤ 0.4) (Supplementary Table **S12**)  Supplementary Information 15
Genes (286): CKS1B CCNT2 KIF20A GAP43 PBK CKAP2L KLHDC3 PAICS ELOC CENPF CDKN1C HSP90B1 FAM149B1 DNAJA2 MRPS18B SMAD7 POLQ UBE2C PLBD2 ABCC4 SCARA5 CYB561 SLC35E1 NCAPG2 SLC26A1 ABCF3 DLG1 TTC14 SYNPO2 B3GNT8 CALCRL UBE2T NR2C2 DARS1 MAP3K6 ORC4 CCNI M6PR KIF17 SMIM24 KIF23 IL12RB2 H1-10 ZC3H6 CCNP AP1B1 CYBRD1 DLGAP5 EXOC6 CIROP NUF2 EXOSC1 SEC23A IGSF8 SMC2 FAM120A AARS1 CYP26B1 TBC1D9B EDF1 AURKB NEMF FAM184B SND1 PLD3 EEPD1 ERBB2 CFAP61 ENO3 PIK3C2G MTHFD1L SMG6 SPATA20 GINS2 SPAG7 SGO1 PTGIR MAMDC4 TBX6 SFXN2 ASB1 MAD2L1 TIMM17A PGP PRPF38A INPP1 DOP1B SMC4 RSAD2 FAXDC2 TACC3 ITGB4 CFAP92 DGCR8 ACOT12 CKAP2 L3MBTL3 OAZ1 SHPRH PDIA3 CENPI IKBKE THRSP DNM1L MYL10 LIN52 MYBL2 ZNF821 GPT2 CCDC102B GOLM2 SELENOI ATXN7 RAD51B KIFC1 ITPA RABGAP1 CENPE AAMP IAH1 VWA5B2 DHX29 PTN BABAM2 RCOR1 CDK1 TAB1 PLEK2 ATG14 DGLUCY PCBP4 CUTC SREK1 CENPH POC1A NCAPD2 CCNB3 DCTD MKI67 TXNDC5 PCSK2 GALK1 TG VDAC1 ECT2 ARHGEF39 FBXO8 G6PC3 TTC19 NCAPD3 ODC1 NDC80 GCLM TOP2A UBAC1 SMARCA1 FOXK1 RNF175 TOMM22 ABCC5 PDP1 INKA2 GIP LANCL2 NARS1 NBAS TROAP RAD51AP1 SPTSSA AIMP2 AMD1 ZNF367 PARVB CRAMP1 KNL1 TTK VPS13C BLVRA TRAPPC5 IDH2 KAZALD1 FBLIM1 GTSE1 WDPCP GARS1 GRAMD1A CRY2 BRI3BP CREB1 E2F8 TYMS CYP51A1 ERCC6L CPEB3 UBE2B LSM6 CEP44 SLC35B4 LIN37 KPNA2 AGO3 GLT8D2 CBR1 THEM4 RXFP1 UQCC4 SOS1 SEMA3D LANCL1 LONRF1 CORO1B PIGS TPGS1 SPON2 NOSTRIN CDK19 GOLT1A CAV2 CHCHD5 RPGRIP1 PGD BUB1 CENPK PTPN9 CREBRF DIAPH3 ADCYAP1 PARPBP TMEM50A KNTC1 TRIP13 ENKD1 INCENP EPRS1 STAMBPL1 KARS1 EML1 SPDL1 CNPY1 SLC12A3 CENPN UCP2 JADE2 TCEA3 CHTF8 KIF25 UFC1 PRXL2C PHYKPL MAF1 SLC18B1 SLC4A11 RACGAP1 PCK1 EXOC1 ARF6 TPX2 SLCO1C1 HLCS ABCA3 CDCA8 MINDY3 KIF11 GTF2B PCNA MVD CDK8 MTX3 SPC24 BARD1 SLC66A2 PLPP5 RET DDR1 NR1D1 IARS1 RYK CD302 ABHD11 HIKESHI NAF1 CSTPP1 YIF1A CENPO SARM1 NCOA3

Column: 41598_2022_26976_MOESM24_ESM.xlsx-Normally_distributed_Radiation-Supplementary_Table_S23_Normality_of_differentially_expressed_genes_in_the_Radiation_vs_control_group
Caption: Supplementary Information 24
Genes (650): SGPL1 CD53 IRS1 RNF17 RNF152 PLA1A SLC36A4 LTA4H LMTK2 TOX PLD3 RAB30 TACC3 LYN POFUT4 PLBD2 BCL3 POGLUT3 ME3 SLC23A1 PYGB NFKB1 TNIP2 STAT4 FBXO10 SLC26A1 CRACR2B SLC2A9 TYMP SLC35E3 FBXO25 DACT2 TPST2 RHPN2 SUGCT CNKSR1 COTL1 RET KNTC1 PITHD1 CIROP TBX3 CCNJL AVIL ITGB5 DUSP22 KIF11 UGDH RBM47 PARP4 BICDL2 CCNB2 PDE7A SFXN2 LONRF1 ZNF831 DNAAF10 MYO15B TRAF1 ELAVL2 CDT1 TFAP2C DPEP1 NFATC2 SLC13A1 ARFIP1 CA8 DNMT1 ZAR1 TACC1 FAM174C SLITRK6 PCDH12 NEIL3 CCNB1 TEX9 CDC50B RAB12 SLC27A4 MACROH2A1 PARVB CCNA2 RFX2 SPTBN2 CCNP HABP4 PTPN6 FRK EGR3 TYK2 ESRP1 ZNFX1 FER1L6 XYLB PSEN1 DBF4 CENPP SCG3 TP63 RAB40C RASSF5 ACSL3 HELLS GPR18 ARL13A RHBDL2 SUSD4 GPX4 GALNT5 SCG2 ABRACL EIF2AK4 GMFB ITPR3 PPP2R5A MCC ATOSB PFKFB3 EEF2 AFDN CPO RAB14 PDZK1 IPPK MICU2 KPNA7 COL6A2 STAMBPL1 CDCA8 TRAPPC5 FEV PFN1 DDR1 FERMT1 NKD1 ALDH3A2 F2RL3 GAL3ST3 TRADD RAC2 LETM2 KNL1 WSCD2 YDJC L3MBTL3 ADA CCDC40 ARHGDIG FTCDNL1 BLK ATOH8 FADD NRXN1 OAZ1 STRA6 NIPA2 ATP8B3 SLC22A13 NAGK ATXN7 BEST4 ACP5 MSTO1 RHAG PBRM1 OTOP2 THEMIS2 LUZP1 STRIP1 DOK1 CHST11 EXTL3 ATP10D PLCH2 DOCK5 VTI1B CHIT1 AIF1L KCTD7 GPR160 MELTF GRB14 RALGAPA2 AGTRAP RGL1 ITGB7 CNDP2 KIF23 ACOT12 KIAA0319 SPINT2 SCGN POU2F3 ELOVL2 TMC4 FAM78A TNFSF10 HOOK1 BCL11B GCNT7 MAP3K6 EPRS1 LDHA UNC93A REL PDLIM4 DCXR CASZ1 SLC66A2 RXFP1 GIPC2 PLN ADAM28 PDE4DIP SCIN CAPN9 MTX3 SEC23IP ENPEP VPS28 TMEM98 PLEKHH2 P2RY1 NEURL1 EFS RBM38 CLDN34 ST6GAL1 AGR2 ZP4 NEGR1 ZC3H6 PLB1 STRBP MPZL2 FAM110A APBB1IP DHCR24 SNX13 IL20RA DLG1 GOLGA1 HPRT1 MAP4K1 PARVG EFHD2 UGCG LSM14B SPACA4 PLPP5 SYTL2 SFT2D1 MAML1 TMEM268 TMEM266 MVB12A SHROOM3 MYL10 PIK3R5 MAP3K13 SLC4A7 MDFI TMEM37 ITGA9 GDPD1 M6PR XPNPEP2 ATOSA MPI PDSS1 MAF1 LIN52 SCARB1 GPR171 SULF1 TSPAN17 TMC8 PLEKHG7 OSBPL5 HRC PAG1 ADGRL2 BNIP3 SNTB1 PIK3C2G COXFA4L3 PPIL1 AR TXNRD3 SMIM24 ABTB1 TPGS1 VPS53 EZH2 CUX2 SYNE1 ENTPD8 ABCC4 THOP1 TMTC1 MMGT1 SVOPL CYTIP ULK1 NGEF MNMIP1 TOMM22 UBE3B GOLM2 PLAU KRTCAP3 ETS1 SLC2A12 HAL GARS1 PPP1R14D COLEC11 HAO2 KIAA0232 CPT1B TPRG1 CCDC102B SLC6A19 NARS1 CDH17 JMJD8 FGGY SPC25 SPDL1 SORBS3 SH2D3A CADPS2 FES ANKS4B IGSF8 THOC2 CHMP4C IL15RA LRRC1 PDE3B KLHL25 PCDH17 C1QTNF2 NRG1 BHLHE41 SLBP ABCB9 PARP14 SLC35E1 CRTAM TLCD2 LRPAP1 LTC4S LRCH1 CALD1 SLC5A8 SLC12A3 EZH1 MTMR6 NUAK2 TBC1D2 HPSE CHL1 ARSA STAM2 UQCC4 TMEM86B NT5E ITGB6 PPL BCAP29 SKAP2 OSR1 MALT1 OSBPL7 SLC25A26 ST14 PDP1 ABCG2 IARS1 KISS1 NIPAL3 LAMB4 DDHD2 GALNT3 EPS8 ACSBG2 TBC1D2B CD99 AGO3 SMPDL3B ATL1 FZD10 MPRIP HGSNAT CCR7 NOSTRIN CST7 NAPSA RGCC TIPE3 PDXDC1 CGNL1 CD180 VAV2 TTC14 TTC1 GLT8D2 CPEB4 PDE5A STK11IP GOLT1A ENPP5 ABCA12 FBLN5 MYDGF NEUROD1 ZGLP1 HTR4 SOCS2 IQGAP1 FAM151A LIPH ROS1 SH3BGRL RNF5 MPND CRADD PKLR PPIP5K2 MID1IP1 SEC23A CCNA1 TEC CORO1B PDE4A DOCK10 GTSE1 MTHFD1L GSR LBH EPHB4 KIF20A PHYKPL RNPEP SPTBN5 KRAS PLS1 NET1 NFE2L3 CCDC32 GFPT2 DDC MPV17 OPTN PTN UPK1A KIFC3 RCOR2 PDCD1LG2 PTPRZ1 ETHE1 BMPR2 BARD1 ITGAE CDH26 DLX3 EML1 SGPP2 SLC5A11 C4orf33 MYO1C TCTN1 SFXN5 LIMD2 ZNF296 NCF1 REEP3 TAX1BP3 SALL4 PCSK2 IRF4 TBC1D9B TG MOGAT2 LHX9 MAD2L1 FOXRED1 PAQR9 NR1D1 DOK4 PIWIL2 CORO1A SGCB SDK1 ZAP70 ATP8B1 MASTL STK17B AOX1 CYBRD1 SLCO2A1 IRF7 PAICS CCNG1 CERS1 ENPP1 SHC1 ITGB4 UCP2 DOP1B GPR4 CCNT2 GCLM EBF2 SLCO2B1 FBXO8 TNFSF14 RND2 SLC5A9 PCK1 GPT2 HTRA1 FAM110D SLC7A14 EGR2 BCO1 MEN1 ABCB4 SLC19A3 SMO TTK IST1 SYNPO2 CHTF8 NOX5 ANKRD24 ZBTB7B TTC39A HLCS ATP10B LARP6 CD8A DYTN JUND GALK1 AP1G2 UCHL1 MAMDC4 NBEAL2 SPI1 PIF1 TM4SF4 ZAN ZNF326 KLB XPNPEP1 PATL2 RUSF1 TPX2 MISP3 DIO2 CHST13 CD36 TMEM130 PCBP4 ABCA2 ODC1 NCALD PLEKHG6 CDK19 NME3 TBPL2 TFAP4 HKDC1 SASH3 RNF13 CROT ADCY7 SACK1B AOC1 LYSET GTF2B TMC5 TPRN SERINC5 SPECC1 UAP1 IDUA SLC13A2 CLRN3 RNF128 SPATA20 ZRANB3 BPNT1 APLN GPA33 MEGF8 HHIP ACE2 ANKRD22 UNC45A PRDM1 CLDN3 YIF1A MMP23B TMEM45B SLC3A1 SPAM1 PIGM SLC5A1 NLRC3 GAP43 ATG7 SOX6 GAS2L1 SEMA3B PCCA APLP1 CLASP1 NLRX1 PABPC1L TRIO NBAS NT5DC1 INPP5B MVP NUPR1 GALNT7 NCOA3 GNPDA1 SPON2 LRAT TREH CDKN1C HEXB FABP2 SLC7A7 GOT1 DDX11 NKPD1 SLCO4A1 GBA2 DNPH1 TROAP ATG14 SORCS2 SRI TNFAIP3 OSR2

Column: 41598_2022_26976_MOESM24_ESM.xlsx-Not_normally_distributed_Radia-Supplementary_Table_S23_Normality_of_differentially_expressed_genes_in_the_Radiation_vs_control_group
Caption: Supplementary Information 24
Genes (38): HSP90B1 BABAM2 GATA5 SLC23A3 CARMIL1 INKA2 PEPD GNG2 MEGF10 NINL SLC18B1 RUNX3 VWA5B2 OSTF1 ALDH1A2 ZFYVE26 LARGE2 ANKDD1B DLGAP5 MYB OCIAD2 NCOA4 MICU1 FERMT2 AURKA GCKR ARPC1B SULT6B1 ERCC6L UAP1L1 CYBA AK3 TMEM150B ACSF2 VIL1 PLCB3 CSNK1G1 PDIA3

Column: 41598_2022_26976_MOESM22_ESM.xlsx-unique_up_torp_ad-Unnamed_2
Caption: Supplementary Information 22
Genes (99): DHX29 PTN CILP PSAP DBT EIF4A3 CCDC102B AK9 CDC42EP2 ELOC COQ6 TRAPPC4 PARVB MAMDC4 ENDOU CCNT2 MIF ZNF532 PIGS KIAA1143 KIF17 GRPEL2 CMBL NDC80 CDKN1A SPINK4 SURF1 PTEN LSM6 DCTD AK1 CCN6 MLLT11 GLT8D2 EHBP1L1 MYBPC1 CHRNA1 CYBRD1 PDP1 NCAPD2 PSMC3IP UFC1 RAD51B SLC30A2 CENPK POLR1D POC1A ZNF618 STAR LIN37 PGLS BRI3BP MAD2L1 TK1 FKBP5 PREX2 UPP1 ACOT12 MRPL24 MRPS18B PIK3C3 CENPN DTHD1 AKR7L HINT2 SEPTIN10 AURKB MYBL2 KAZALD1 NCAPG2 MVD TRAPPC5 TYMS ENKD1 CFAP92 DEPTOR TMEM135 AP1B1 MVK KIF25 PCNA UBE2T PTPN20 YIF1A MAIP1 CALU SMC4 PGD AIFM2 CTNNBIP1 LEAP2 CENPH ECT2 CKS1B CENPA SEMA3D GINS2 PLPP5 ZNF821

Column: 41598_2022_26976_MOESM22_ESM.xlsx-unique_down_torp_rad-Unnamed_2
Caption: Supplementary Information 22
Genes (61): SCAF11 SIPA1L3 RASGEF1B TMEM131L NCOA3 CCNP TGIF1 ANKRD6 IKBKE SMAD7 MAP3K20 RNF213 PCTP RSAD2 LSR FBXO33 RABGAP1 KIAA2013 DMWD TECTB NPEPPS ERO1A NEDD4L RYK RAD23B ATG14 CCAR2 FBXO7 PDCD4 WHAMM CMPK2 FRYL NEMF ACACB TNFSF13B ATXN7 CRAMP1 IGSF8 PARP11 SOS1 MIEF2 FOXK1 SIDT2 UBALD2 ARHGAP25 CUTC DARS1 FZD6 SLC60A2 RIPK4 NCKIPSD ABCA3 AGBL5 PCBP4 DRAP1 CAV2 SMG6 ASB1 ERBB2 RPS6KA1 RCOR3
